Source: Rummagene, which extracts columns of genes from supplementary tables. Genes are given as human symbols even where the study used another organism, and not in the table's order.

Genes (108): ZNF425, ZNF211, ZNF561, ZNF442, ZKSCAN1, ZSCAN16, ZNF675, ZNF121, ZNF718, ZNF670, ZNF765, ZNF25, ZNF182, ZNF3, ZNF786, ZNF841, ZNF90, ZNF823, ZNF229, ZNF117, ZNF566, ZNF701, ZNF311, ZNF611, RBAK, ZNF195, ZNF875, ZNF785, ZNF16, ZNF343, ZNF845, ZNF773, ZFP37, ZNF354B, ZNF283, ZNF816, ZNF263, ZNF468, ZNF275, ZFP92, ZNF562, ZNF761, ZNF317, ZNF134, ZNF605, ZNF285, ZNF12, ZNF212, ZNF354A, ZNF792, ZFP69B, ZNF7, ZNF84, ZNF394, ZNF776, ZNF45, ZNF248, ZNF430, ZNF347, ZNF680, ZNF75A, ZNF630, ZNF791, ZNF550, ZNF34, ZNF419, ZNF256, ZNF441, ZNF282, ZNF813, ZNF2, ZNF783, ZNF600, ZNF665, KRABD5, ZNF777, ZNF558, ZNF41, ZNF37A, ZNF860, ZNF649, ZNF616, ZNF71, ZNF582, ZNF350, ZNF286A, ZNF836, ZNF480, ZFP57, ZNF80, KRABD4, ZNF626, ZNF589, ZFP2, ZNF28, ZNF81, ZNF74, ZNF551, ZNF266, ZNF202, ZNF267, ZNF772, ZSCAN21, ZNF14, ZNF274, ZNF205, ZNF805, ZNF597
Column: Supplemental_Table2.xlsx-Class_I-Supplemental_Table_2_Three_major_classes_of_469_human_protein-coding_KZFPs_based_on_non-hierarchical_k-mean_clustering_analysis

Genes (177): ZNF549, ZNF273, ZNF681, ZNF404, ZNF33B, ZFP28, ZNF491, ZNF517, ZNF235, ZNF483, ZNF234, ZNF157, ZNF181, ZNF175, PRDM9, ZNF436, ZNF658, ZNF473, ZNF257, ZNF486, ZNF782, ZFP90, ZNF844, ZNF33A, ZNF660, ZNF460, ZNF586, ZFP82, ZNF736, ZNF534, ZNF585B, ZNF224, ZNF484, ZNF879, ZNF519, ZNF250, ZNF892, ZNF721, ZNF587B, ZNF324B, ZNF746, ZNF606, ZNF883, ZNF732, ZNF500, ZNF169, ZNF497, ZNF530, ZNF189, ZNF510, ZNF10, ZNF778, ZNF620, ZNF674, ZNF445, ZNF723, ZNF334, ZNF514, ZNF595, ZNF19, ZSCAN22, ZNF708, ZNF177, ZNF492, ZNF333, ZNF155, ZNF584, ZNF354C, ZNF324, ZNF264, ZNF446, ZNF215, ZNF417, ZNF337, ZNF700, ZKSCAN8, ZNF747, ZNF23, ZNF878, ZNF527, ZNF808, ZNF141, ZSCAN25, ZNF716, ZNF138, ZNF302, ZNF26, ZNF546, ZNF77, ZNF398, ZNF221, ZNF287, ZNF544, ZNF30, ZNF69, ZNF621, ZNF17, ZNF749, ZNF418, ZNF552, ZNF528, ZNF699, ZNF669, ZIM3, ZNF529, ZNF707, ZNF722, ZNF689, ZSCAN32, ZNF789, ZNF382, ZNF548, ZNF92, ZNF300, ZNF253, ZNF99, ZNF197, ZNF714, ZNF316, ZKSCAN7, ZNF440, ZNF496, ZNF737, ZKSCAN3, ZNF454, ZNF268, ZNF223, ZNF641, ZNF557, ZNF304, ZNF625, ZNF662, ZNF431, ZNF678, ZNF493, ZNF98, ZKSCAN4, ZNF470, ZNF717, ZNF729, ZNF439, ZNF852, ZNF728, ZNF490, ZNF136, ZNF695, ZNF101, ZNF35, ZNF676, ZNF79, ZNF200, ZNF671, ZNF667, ZNF624, ZNF107, ZNF66, ZNF559, ZNF230, ZNF554, ZFP14, ZNF764, ZNF655, ZNF724, ZNF850, ZFP1, ZKSCAN5, ZNF556, ZNF627, ZKSCAN2, ZNF320, ZNF768, ZNF726, ZNF93, ZNF154, ZNF429, ZNF619, ZNF763
Column: Supplemental_Table2.xlsx-Class_II-PriSC-enriced_211_KZFPs

Genes (103): ZNF225, ZNF705B, ZNF799, ZSCAN4, ZNF596, ZNF577, ZNF443, ZNF133, ZNF233, ZNF705A, ZNF727, ZNF705G, ZNF426, ZNF44, ZNF135, ZNF433, ZNF780A, ZNF555, ZNF57, ZNF570, ZNF239, ZNF132, ZNF345, ZNF543, ZNF569, ZNF567, ZNF85, ZNF585A, ZNF208, ZFP69, ZNF578, ZNF837, ZNF607, ZNF735, ZNF583, ZNF599, ZNF184, ZNF114, ZNF420, ZNF814, ZNF112, ZNF846, ZNF829, ZNF331, ZIK1, ZNF525, ZNF485, ZNF568, ZNF573, ZNF251, ZNF100, ZNF226, ZNF540, ZNF432, ZSCAN29, ZNF227, ZNF160, ZNF682, ZNF766, ZNF547, ZNF383, ZNF43, ZNF730, ZNF416, ZNF260, ZNF461, ZFP30, ZNF891, ZNF713, ZNF610, ZNF560, ZNF214, ZNF614, ZNF479, ZNF705D, ZNF180, ZNF677, ZNF679, ZNF140, ZIM2, ZNF880, ZNF222, ZNF213, ZNF565, ZNF563, ZNF615, ZNF254, ZNF91, ZNF487, ZNF75D, ZNF790, ZNF793, ZNF415, ZNF780B, ZNF613, ZNF18, ZNF83, ZNF684, ZNF506, ZNF471, ZNF587, ZNF124, ZNF571
Column: Supplemental_Table2.xlsx-Class_III-RS-enriched_KZFPs

Paper: PMC11960466
